Paper: PMC12427299
Source: Rummagene, which extracts columns of genes from supplementary tables. Genes are given as human symbols even where the study used another organism, and not in the table's order.

Column: cancers-17-02868.nxml-Table_1-Unnamed_0
Genes (6): FGF1, FGF13, FGF22, PDGFB, VEGFA, VEGFB
